Source: Rummagene, which extracts columns of genes from supplementary tables. Genes are given as human symbols even where the study used another organism, and not in the table's order.

Genes (8): ATF6, MMP2, CYP19A1, EIF2AK3, ERN1, CYP17A1, GAPDH, MMP9
Column: fcimb-06-00019.nxml--Target_gene
Caption: numbers and primer sequences of matrix metallopeptidase 2 (MMP2), matrix metallopeptidase 9 (MMP9), PERK, IRE**1**  Sequences of the primers used for qRT-PCRMMP2MMP9PERKIRE1ATF6StARHSD3BCYP17A1CYP19A1GAPDH

Paper: PMC4746994
